Paper: PMC11637431 (part 3 of 3)
Gene lists read by software from the paper's tables and supplementary files (Rummagene). Names were converted to human gene symbols, whatever the organism studied; row order is not kept.

Column: pbio.3002942.s013.xlsx-Fig_S3D-gene
Genes (80): CDHR2, KHK, LCT, MEP1B, ACSL5, FBP1, SULT1A1, AKR1B10, GPT, SLC36A1, MUC13, SLC2A5, IYD, PCK2, ADA, MEP1A, FABP2, SLC28A2, SMIM24, KLC4, ACE2, ABCC2, MGAM, ACY1, DPEP1, ANPEP, SULT1B1, MYO15B, SI, APOA4, SULT2A1, ACE, EPPK1, APOA1, CYP3A4, SLC2A2, ATP1A1, CYP3A5, PCK1, SLC15A1, SLC6A19, PBLD, PDZK1, CGN, C6orf132, ALDOB, GATM, SLC67A1, SULT1A2, CES2, MISP, SLC5A1, ASAH2, FABP1, CDHR5, DGAT1, HKDC1, SCARB1, HSD17B2, FOLH1, AKR7A3, XDH, MYO1A, GPD1, ALPI, APOB, RBP2, ENPP7, SLC13A2, PTPRH, MTTP, XPNPEP2, AGPAT2, MYO5B, GK, VNN1, CYP4F2, RETSAT, MME, MOGAT2

Column: pbio.3002942.s013.xlsx-Fig_S4-gene
Genes (53): ACSL5, SULT1A3, CBR1, DGAT1, SLC6A19, APOA1, FABP2, GK, SLC2A2, SULT2A1, SLC3A1, CYP3A4, TMPRSS15, SLC2A5, PCK2, APOB, SULT1B1, PEPD, SULT1A2, MUC3A, CYP3A5, CD36, MGAM, MUC2, SLC27A4, SI, ABCG2, FMO5, ENPEP, ITGB1, ANPEP, DPP4, ZG16, SULT1A1, ITGA6, LIPA, ITGA3, PDK4, SLC5A1, MUC6, MTTP, LCT, SLC36A1, CYP2C9, ABCC2, ITGB4, MUC13, FCGBP, PCK1, PNLIP, FABP1, CLCA1, APOA4

Column: pbio.3002942.s013.xlsx-Fig_2C-gene
Genes (1531): ARG2, TCF7L2, SERINC2, ASPA, CHMP2A, RPLP2, MOCS2, APOBEC1, SYNPO, NDUFB8, LTBR, SNX6, RBM39, DNAJC7, MYO1D, DEK, MYO18A, SHOC2, HADH, TMEM219, SEMA4G, VDAC1, COBL, MPP1, SEM1, TMEM50A, FAT1, TFF3, ZBTB7B, STARD10, SLC3A2, C19orf33, NPC1L1, SLC41A2, MKRN1, S100A11, UFC1, CYB5R3, FLNB, TMBIM4, DHRS4L2, ATG9A, NDUFA2, ARF5, NCKAP1, SLC4A4, LPGAT1, ERP29, SLC7A8, ATP5MC3, SI, FAU, P4HB, LMNA, IFI35, MARK2, SMIM31, RPL27, BSG, PIK3R2, SMPD3, PLXNB2, HSD17B2, SELENOW, TXN, PITPNA, LGALS4, SLC52A1, PSMA4, SPINT1, ATP5MC2, MYO15B, MKNK2, EIF4G2, PKN2, TRAM1, CDS1, EFHD2, ENTPD8, NT5C, PIM1, CASP8, SQSTM1, AHCYL1, ATP2B1, LYPLA1, PRDX2, AHCYL2, DAG1, RPS24, BCL2L15, PDPK1, HACL2, NDRG1, CLDN4, HSPA5, BST1, CHD4, DST, ABLIM1, SDCBP, SDC1, TKFC, DCTN2, SEPHS2, PSMD11, MYO7B, CUTA, PTPRF, COXFA4, CD74, GCHFR, LAD1, MME, TPCN1, RAB7A, ADAP1, SDHA, SRRM1, DHRS11, REEP3, BAG1, DNPEP, DSTN, SEC61A1, SPINK1, SLC25A15, SCIN, SOD2, MPDU1, SLC13A2, CSNK1A1, TMEM176A, JUP, IST1, CALR, PSMB7, EMB, UBR4, GNG12, NHERF1, EIF6, NRBP1, RNF167, POLR1D, RPL30, TNIP1, RPL35A, ATP9A, HDLBP, PPP1CA, AADAC, MLF2, CHMP2B, YIF1A, ANKRD11, RBP2, DDHD2, RPL18, SLC25A22, STAT3, DYNLT1, PSMC1, SCAND1, ARHGAP5, ITGB4, TXNIP, NDUFB7, KRT8, MICOS10, CHCHD2, ABCD3, FOXP1, ABCB1, CTNNB1, RBM25, SLC27A4, LGALS3, LRRFIP1, SLC40A1, LGALS9, RPS14, SEC24D, ADH4, CUX1, RNF5, EIF5, MGST3, TMEM59, ALKBH7, GUCA2A, ZBTB7A, SRI, TNIK, PEPD, PDHA1, PON2, MARCHF6, NAALADL1, GPD2, MDK, EIF4H, EFNA1, NFE2L1, SLC15A1, KRT18, DBI, LARP1B, CDX1, SLC39A4, PTMS, STK24, EIF3K, CYSTM1, SEC31A, PPDPF, APRT, SLC6A8, IRF2, PTMA, CHMP3, AP2S1, CANX, H1-2, TMEM139, PPP1R12A, PFDN1, CDHR2, CAMK2N1, ARPC5, MGST2, ATP6V0A2, JUNB, HNF4G, CAP1, SELENOS, FBXW5, SLC5A12, LRRC59, HNRNPA1, TNRC6A, ERGIC1, MYO1E, RPS26, ESPN, NDUFB2, CIDEB, TFG, COPZ1, SOAT2, LAMB3, NUCLEOLIN, PDIA3, TLCD2, PCBP2, RAB17, PHETA1, SLC4A7, PRELID3B, CAST, EHBP1L1, ADIPOR2, APOA4, JPT1, UBC, KDELR1, RPS7, APOB, TMEM220, SERBP1, FOXN3, LAMTOR4, TMEM258, THOC7, DPP4, ACTR2, PAPOLA, SLC35H1, BPNT1, KRT19, DGAT1, RPS16, TAF10, MYL12A, RPL19, RPS28, SC5D, UBB, HKDC1, ZMYND8, NMT1, ARF6, RPS10, PRXL2A, TSTD1, RPS19, CAPZA2, SELENOP, CTSD, IL17RC, MEP1B, EIF1, RTN4, RNF128, SERPINB1, AHNAK, PABPC4, EIF3H, CYP27A1, RAB8A, NFKBIA, NDUFA13, C8G, TMEM256, PTTG1IP, MUC2, RRBP1, MYO6, SDF4, FKBP5, TMEM45B, SLC25A24, MPST, S100A10, SAR1B, GNAS, DDX17, NDUFB6, CLTC, PRXL2B, ID3, EZR, SORD, FAHD1, AGPAT1, PINK1, ETFB, BTF3, SUCLA2, KLC4, SULT1B1, ST14, HADHB, TMEM253, CCSER2, LPIN2, TMEM86B, MTTP, MAOA, AZIN1, IDH3G, CALM1, SUCO, PFN1, AGR2, PRSS8, CNIH4, CHKA, PLXNA2, GSTM1, MGAT4B, YPEL3, ANK3, EMP1, CASP1, HSP90AA1, ALDOA, RPL15, RPL23A, TSC22D1, MAN2A1, LMO7, BECN1, PFKP, SELENOF, RACK1, NDUFA5, DEGS2, MRPL34, HSPB1, NARS1, PSMC4, TBX3, RPS21, ALPI, RABL6, PSMB3, GSTP1, MLXIPL, PKP3, GLOD5, JCHAIN, IDH1, RAC1, CYB5A, PABPC3, GSTK1, SLC9A2, TJP3, RPL7, HNRNPA2B1, GRINA, CCNI, DDX3X, SULT1A1, SMPDL3B, STXBP3, RPL12, SLC34A2, RPS6, PBRM1, ACADVL, UGDH, IFNGR1, HSP90B1, MKRN2OS, CTTN, WDR1, PPP1R14D, GRN, NR3C1, BRD4, AFDN, SAP30L, AUP1, CLTA, RNPEPL1, VIPR1, CTSA, HSPA8, CLDN3, ATP5MG, NBR1, NDUFB11, PLA2G12B, NDUFS7, TOP1, SLC6A19, CXADR, ATP5F1D, CMAS, ACTR1A, RBMX, SRSF11, GRAMD2B, ACO2, FOS, WAC, TMEM259, VDAC2, PSMA7, H2AZ2, RPL3, FYRD1, BRSK1, PNISR, LAMP2, TMED4, RPL36A, HTATIP2, DYNLL1, RBM47, TXN2, SLC2A2, IDH3B, MAGT1, SRRM2, RPS3, CPS1, ETFA, KIAA1671, RXRA, CTSS, NDUFA11, TMPRSS2, CYBRD1, ECHS1, SLIRP, SLC2A5, KMT2E, SH3BGRL3, UQCRB, ZC3H15, MEP1A, CST3, VDR, YME1L1, COX5B, MCL1, RPL23, AKR1B10, GABARAP, EDF1, WSB2, APLP1, GALE, GNG5, ENPP3, SRSF5, COX7A2, LRP1, MGAM, ACE2, HNRNPAB, ABHD17A, NDUFC2, LMAN2, EHD1, DGKZ, HERC4, SPTLC2, TAPBP, PFDN5, BLOC1S1, GALNT1, CD2AP, FUCA1, EEF1D, MMP28, RPS27A, CLDN15, ATP5PO, AAK1, ATP5F1B, ATRX, SETD2, SCAMP2, PPIB, PRKCSH, SSU72, SLC7A9, KIAA2013, PPP6R3, GALNT6, GOLIM4, COX7A2L, PRR13, CDIPT, SFN, SPCS1, CLTB, HNRNPK, GUK1, CCL25, GPA33, GNAI2, YWHAZ, COX7B, CISD3, RPS27L, COX6A1, ATP6V0D1, ACOX1, ATP5PF, S100A14, NBL1, ERBB2, CDH17, ACY3, VIL1, F11R, UBA1, CLCA1, AMN, ARLN, SEMA6A, CSTB, LYPD8, FAM3B, ARHGEF16, DPEP1, SLC35B1, ISG20, VPS35, CFL1, ARF1, PGRMC1, ADD1, PDK2, ANO10, REG1A, FAM13A, FMO5, MYH9, ZFP36, MGST1, RPL11, SUSD2, GPD1, SNRPB2, SERPINB6, RNF10, SLC3A1, SEC62, OSTC, COXFA4L3, ERBB3, ALDH3A2, PLIN2, MYLK, TMEM236, RPS18, PPA1, MALL, MS4A8, PLEC, GOLGA4, TBCA, KRT20, ACE, ANKRD9, RPL6, RPL39, TM4SF4, RPS15, LRRFIP2, VAMP8, PPP2R1A, ARHGAP32, MRPL52, GSR, IQGAP2, GLG1, TMSB4Y, CALM3, C1orf115, NDFIP1, CHMP4B, MUC13, RPS11, PET100, GUCD1, NUCB1, PGRMC2, SLC51B, ARL6IP1, POMP, GATAD2A, PLS1, NDUFB5, TMSB10, ENTPD5, GGNBP2, ANXA4, CREB3L3, RPL8, PEBP1, RPL7A, COPE, DCAF11, RER1, UQCRC2, GAK, RPL21, UBE2D3, CTSB, ELOB, AGPAT3, MICU1, ROMO1, RPS6KA1, GLRX, MLX, PSMD1, ATP5MF, LUC7L3, SDCBP2, CALML4, GIP, AAMDC, CAT, ETS2, CERS2, TPT1, TRIR, GAPDH, DMBT1, AKR1A1, MUC3A, ABCF1, ACAA1, PRDX6, ESRRA, GDE1, NDUFC1, ACSL5, HIGD2B, S100G, ATP5PD, SLC36A1, MPC2, DHRS1, TM6SF2, PKLR, RTF2, TUBB4B, MBNL1, SLC25A3, RALA, APOC3, ERICH4, SAT2, UBL5, PDAP1, AP2M1, STX3, KIF13B, SBDS, EIF5A, CRYBG1, FUCA2, PHYH, BRD2, ZCRB1, PCK1, ARPP19, ANKRD13A, CYP2C18, CSDE1, PHGR1, NEURL3, CD82, ABHD6, AK3, DDC, CHCHD10, EXOC3L4, PLCB3, NDUFB4, SOD1, COX7A1, HSD17B4, SCARB1, CDA, SEC14L2, ANXA2, UQCRC1, KLF4, ZZEF1, PSME1, LTA4H, SPINK4, SLC38A10, SPTBN1, TUBA1C, TMEM98, CTSZ, RPSA, ROCK2, FABP2, CLPTM1, UBALD2, PSEN1, NDUFS8, EEF1B2, NME7, PCBP1, SLC67A1, ANP32B, SMAP1, TMEM37, MOGAT2, PRKCD, MAP7, PLAC8, BRI3, COX6B1, BTG1, H4C3, UQCRQ, RPL38, SELENBP1, DAD1, DAZAP2, NCOA4, PICALM, HNRNPD, NECTIN2, DNASE1, PPP2R5C, CDH1, IFRD1, NDUFA12, DSG2, FCHO2, CGN, CASP7, METAP2, SSX2IP, CYP3A4, APOA1, SLC25A11, MRPL33, NFE2L2, COPS9, GPI, LITAF, ATF4, PDCD6, TMA7, CYP4V2, CMPK1, GPRC5A, PLOD2, REG3A, RNASEK, ARPC1A, PCK2, BKGD, ARPC1B, KDM2A, TPM3, GIPC2, PTPRH, RPS17, RHOG, OGDH, NDUFV3, SEC22B, RPL37A, SYNRG, CEACAM1, RPL41, SLC37A4, MAPK3, GDI2, ITGA6, ARCN1, SFXN1, RPS12, PCYT1A, PRELID1, PMM2, TMEM176B, ZNF706, RPL13, CRAT, PLEKHB2, SMDT1, TM4SF20, UQCRH, RPL10, KARS1, CHCHD7, SDHD, MGAT4A, TREH, NCOR1, C1QTNF12, OST4, MTDH, MACROH2A1, ANO9, MAP2K3, PTGR1, ME2, RPS13, RFK, SLC51A, HAGH, C11orf86, ESD, SGK1, HMGCS2, COPA, CIB2, KGD4, RPL4, RAB1B, ATOX1, ACADM, JUN, NDUFA10, ATP5F1C, KDELR2, EFCAB14, BCO1, RAB1A, MIA2, PTP4A2, EEIG1, UQCR10, SLC46A1, RPLP0, RPS9, OAT, CTSH, GLS, SPINT2, TMBIM1, ITPRID2, TMED10, USP7, SIRT7, RAB5C, FCGBP, OS9, RPL10A, H2AJ, MDH2, DDRGK1, ARPC2, CPT1A, GANAB, SMPDL3A, CEP350, YBX1, NUB1, CCDC25, CLIC5, SMIM22, NDUFA3, ACBD4, MSRA, ABHD12, RPL36, MIEN1, VTI1B, RGS2, HPGD, H2BC4, ITGA3, RPS27, DIAPH1, GPX1, EIF3A, TMEM120A, LAP3, PLIN3, CHMP1A, TOMM7, TRIM15, APH1A, ALDOB, SZRD1, PRKAR2A, CBLC, RPL37, AKAP9, TKT, HDGF, GLUD1, GCLM, PSMB6, ERBIN, XPNPEP2, CYC1, SPATS2L, EPS8, ATP8B1, PTBP1, COX20, CYP2S1, NDUFB9, CCDC186, COX4I1, CRIP1, ITLN1, IGSF9, RPN2, PHB2, TPM1, PDXDC1, IFT20, HADHA, ITPK1, CAMTA1, CHP2, MICOS13, JAK1, IGSF23, CORO2A, TM9SF3, LSR, RSRC2, STK38, NAPRT, NEDD8, HNRNPU, ADI1, VCP, RPL29, NOP10, SLC25A1, PSMB4, GPX2, SLC5A1, C19orf53, COQ4, TMC5, QPRT, PSMD8, ATP1B1, RIOK3, PLPP1, SLC28A2, LGALS2, ARF4, PSMB8, EPB41L4B, PPP1CC, HEPH, SARAF, STYK1, EPS8L3, XDH, MYL6, LASP1, UBXN6, SELENOI, ASCC2, CFLAR, DNM2, VPS37A, ADA, HINT1, ALDH9A1, ANKRD12, FIBP, NDUFS6, KHK, FTL, GPT, VASP, TMEM238, NDUFV2, RBM6, KRCC1, DOK4, ASAH2, B2M, DSP, EPCAM, CNBP, TMEM54, PAPSS2, PFKL, KLF5, S100A6, MED13L, PSMB10, KTN1, PNRC1, PKM, JUND, CAPNS1, PAFAH1B1, RPS3A, CAPN1, SF3B1, SH3GLB1, PDCD6IP, COX6C, ATP5ME, RESF1, AURKAIP1, GUCA2B, RPL36AL, CAB39, PSMD4, RPL5, RAB11A, CTDSP1, SAP18, RPL24, PPIG, PDCD4, PYCARD, LAMP1, TXNRD1, SGPL1, TST, LMAN1, ID1, ACADS, COX8A, MIDN, ECI1, AGPAT2, EIF4A2, EIF4E2, NKTR, CRYL1, CTNNA1, DGKA, TLE5, CD63, SLC44A4, MYO1A, FCGRT, NR1I2, ABCC2, TM4SF5, GDA, PCSK5, CDKN1A, PDK4, CBR1, RPL26, MYO5B, SULT2B1, SLC25A45, MTIF3, CTNND1, PRR15, COA3, ADH1A, ERGIC3, RPL9, PSMC3, ATP1B3, TMPRSS15, PPP1CB, ATP5PB, EEF2, NDUFB10, CNDP2, PAQR7, RPS4X, BAIAP2L2, PCDH1, ABCG5, COX5A, MS4A10, GNA11, RBM5, NDUFB3, HSD17B11, MVP, BRK1, ENPEP, ARL14, TMC4, KIF1C, NOP53, RPL28, GADD45A, DDB1, LAPTM4A, NHSL1, CALM2, REG4, DYNC1H1, RHOC, MTCH2, TALDO1, TOR1AIP2, GATM, RHOD, PDLIM5, AP1S1, SLC46A3, SERPINA1, ATP1A1, BAG6, CISD1, ZG16, ACTN4, YWHAB, TSPAN13, MIER1, VPS28, TDP2, AFG3L2, PDZK1, HLA-DQB1, PPP1R16A, FIS1, MAX, CSNK2A1, UGT2A3, C1orf116, DAB1, RABAC1, ALDH1A1, RNF181, PRR15L, DSC2, HSP90AB1, OCIAD1, SEC61B, C3orf85, COX7C, ELF3, TAGLN2, TIMM13, STARD3, PSMB1, CDC42EP5, SSR4, MDH1, OAZ1, APLP2, PRDX5, SLC17A4, CELF1, EWSR1, PCYT2, MFSD2A, AP3D1, CCNL1, SON, ATP6V0B, CD164, SRC, CAMK2D, LAMTOR2, SCP2, SEL1L3, ZNHIT1, ENO1, NDUFA6, TMCC3, STK17B, TUT7, UBE2K, LPCAT3, SCO2, SLC26A2, PMP22, AKAP13, RPS5, RPL31, NUMA1, SLC39A5, RAB2A, CGREF1, ANPEP, IL10RB, PRDX1, PTBP3, ARHGDIA, ADTRP, RPS8, PDLIM2, A1CF, GFPT1, GBP3, NR2F6, ACTG1, SIDT2, LGALS3BP, ZNF106, GOLGB1, CASZ1, SERF2, RPL32, ATP5IF1, PRRC2C, PPIA, FBP1, CEACAM20, USH1C, TES, SEC13, NACA, TPD52, APP, KIF5B, FTH1, YKT6, LDHA, CD151, UQCR11, POF1B, STAU1, NCSTN, SLC25A39, MYH14, CORO1C, ITGB1, GRAMD1B, SLC25A5, ABHD2, KMT5A, GPX4, CS, XBP1, PSMA2, ATP6AP1, NDUFV1, GSDMD, TMCO1, NDUFAB1, PRAP1, CMIP, RNPEP, GPAT3, METRNL, SYF2, SURF4, DPM3, NDUFS3, MTCH1, PGD, CKB, RPL35, ZFAND6, FABP1, ABR, PSAP, RPL13A, CHPT1, SPAG9, UBA52, NHSL3, ARFGEF1, CYCS, SLC43A2, NUDT16, IRF7, PLPP2, SLC6A20, HLA-DMA, SSR2, AK2, NDFIP2, IFI27, GUCY2C, TCN2, RPS15A, ACTB, ATP5F1A, FAM234A, TARDBP, XPNPEP1, CAPZB, GSTA1, NRIP1, THRA, TM9SF2, BAK1, RPL27A, TFPI, TSPAN3, TMBIM6, MICALL2, CCL5, TMT1B, GNB1, SUB1, CHD2, GALM, UACA, ITM2B, ISG15, YWHAE, RPL34, ABCG8, DAP, EPS8L2, MAOB, CLIC1, CES2, RETSAT, NDUFS2, EPB41L3, CIB1, KLF6, LIPA, NDUFA7, SLC26A6, TSPAN8, SGTA, FAM120A, HNF4A, RPS20, CKMT1A, GHITM, RPS29, BCAP31, NECTIN3, PRRG2, EPN1, CASP6, SETD5, REEP6, NDUFS4, NDUFA8, TXNDC17, GGT1, EPHX2, DLST, ALAS1, MXD1, TCF25, TAX1BP1, TPI1, CDC42, MISP, TMEM205, CSNK1D, PNPLA2, OCIAD2, ARGLU1, TMEM14C, CHP1, LUZP1, SHISA5, POLR2L, COPB2, EEF1A1, TNFRSF1A, FOSL2, RPS25, CENPV, UBN1, SEMA3B, CLDN7, TRAK1, PDLIM1, RAB14, PI4K2B, MYL12B, DYNLRB1, PBLD, TOB1, HNRNPC, MICAL1, GSK3A, WASF2, SMIM24, STAP2, MAPK13, AOC1, FAM3C, RPS23, RHOA, OPTN, CBX3, CDHR5, FKBP1A, LIMA1, VNN1, ATP6V0E1, DNM1L, RPS2, CROT, GZMA, GCC2, RPL18A, ENPP7, PCCB, RSRP1, PSME2, AP2B1, GSTO1, RPL14, HSBP1, ZFYVE21, PSMB9, IRF1, ACAA2, TAOK3, CLK1, ECH1, SELENOK, ARPC4, RNF213, ORMDL3, VAT1, MAP2K2, GLMP, DLG3, COX17, SCAMP5, NPEPPS, AP2A2, NUDT4, ARPC3, CD36, WWC1, NET1, TRIM25, DNAJC8, DDX5, DYNC1I2, NMI, ABHD17C, UPP1, NDUFS5, STAT6, MTARC2, MCU, RPLP1, CREB3L2, TTC3, PSENEN, FKBP2, SF3B2, DGAT2, FKBP8, JMJD1C, SRP14, TGFBI, ATP5F1E, HDHD3, CYB5B, PUM1, SEC23A, KIAA0319L, DDR1, LCT, RMDN3, S100A16, TMEM41A, NPC2, SLC26A3, AKAP19, SLC7A7, LEAP2, VMP1, B3GNT3, GNB2, NDUFA1, PIGR, ACTR3, EIF4G1, CDC42SE2, CIDEC, CDK11A, ANO6, LARP4B, POR, UBXN2A, SAT1, SLC16A10, SUCLG1, ABCG2, CSNK2B, SDHB

Column: pbio.3002942.s013.xlsx-Fig_3C-gene
Genes (1100): HADH, MAP2K2, ABCD3, COPB1, ABHD12, SERPINA1, CYB5A, CCT4, DHRS7, NDUFA5, GOT1, DPP4, ENPP7, ATP1B3, PSMA4, RAB5A, FAM162A, MGST2, XPNPEP1, VIM, HACL2, ARHGDIA, SNX3, GLUD1, SDF4, ACLY, RPL22, HRAS, UQCRH, ACE2, PRKCD, CKMT1A, TPD52L2, TPM1, CPNE3, SLC2A5, ANPEP, NDUFB10, PFKP, UGT1A10, TOMM20, DBNL, SLC6A19, RAD23B, YWHAH, HMGB1, ARL6IP5, ENDOD1, REG4, CNN3, UBE2N, VAPB, RPS13, C1QBP, HMGCL, HTATIP2, HNRNPM, HEPH, MYO1A, PRDX3, LIMA1, SULT1A1, RETSAT, VILL, CTSA, PTGES2, LIPA, RAB14, RPL28, ALDOB, RPS2, CCT7, MBOAT7, SLC25A10, MRPS7, ETFA, CA2, PFKL, RAB18, NUCB1, NDUFV2, LGALSL, IST1, CD36, SULT2A1, GDPD3, EIF4A1, MGST1, CLU, NSFL1C, SFPQ, HSPA4, COQ9, PDIA4, HLA-DRA, LRPPRC, ARF4, GLOD4, MAPK1, ANXA7, PKP3, SNX9, POR, TXN, TIMM44, MYL12A, SGPL1, ATP2B1, PRKCSH, SLC27A4, CYB5B, GGT1, PBLD, CCDC47, COPG1, PDIA3, ACAA2, SCCPDH, UGGT1, XRCC5, CLPP, FABP5, AKR1C3, RNPEP, IDH3B, NOMO1, ACSF2, SLC25A13, SAMM50, VTA1, SMIM24, RPL30, OGDH, CRYZ, ATIC, XDH, SND1, CTSB, TSG101, TECR, EIF4H, DHCR7, DYNLL1, CCDC6, ST13, PAPSS2, PDCD4, AGPAT3, CLYBL, ALDH6A1, RPL5, GPX1, PON2, FAM3C, KPNB1, JUP, AIFM1, CLTC, TLN1, DLST, CRAT, TFG, CTNND1, TMED7, PSMB4, ADD1, ABHD6, NDUFS8, NAP1L4, EIF3A, COXFA4, PSMD12, RPL18, MGAM, SRI, TST, MPST, CDH1, GMPPA, MME, RPL11, GPX4, ARHGDIB, ARCN1, RPL15, CRYL1, IDH1, RPS27A, IDH3G, MAPK3, HMGA1, FMO5, PRKAR2A, KHK, LCP1, PSMC6, PSMC3, RALA, PBXIP1, MTCH2, CORO1C, CPS1, F11R, MYO7B, ADA, HADHB, TWF1, PNP, RPLP0, LMAN2, ERGIC1, ETFDH, ARPC1B, CHP2, RPL9, ECHDC1, FUCA1, MAT2B, DSTN, UBA1, CMPK1, AOC1, EIF3K, TSPAN8, RPS21, DCTN2, ARPC4, AP2A1, FCGBP, TMT1A, TXNL1, ARPC5L, SFN, EML4, GFPT1, HNRNPK, LXN, GALM, VPS26A, CTSS, HNRNPU, PTGR1, LPP, PSMD4, DSG2, ITGB4, COX5A, HSDL2, SLC5A1, UBE2D2, EHBP1L1, ITGB1, ASAH2, CRK, ANXA2, USO1, SPTBN1, VWA5A, PPP2R1A, ACOT8, GPX3, SORD, ERP44, ALDH2, CAPG, UGP2, PSMD6, DSP, AHCY, DDOST, PDZD11, RPL19, GSTP1, PSMB8, SH3GL1, UGT2B17, CCT2, VDAC1, RPL34, AP1B1, SLC13A2, ANXA4, EIF3L, GIPC2, CTSC, SNX6, RPS10, S100P, RAB8A, HDGF, PDIA6, MRPS16, DNAJB11, CORO1B, TUBA4A, ILF2, KLC4, MOGS, CTTN, EPCAM, BLMH, APOL2, SCP2, OTC, PSMB2, NDUFA6, YBX1, ALDH3A2, GSDMB, USH1C, PHB1, GSTA1, NSF, OPA1, CMBL, CES2, ANXA5, HACL1, APOO, GPD2, IDH3A, RPS6KA1, PSMC5, CASP1, FAHD2A, HMGCS2, RPL4, CYP3A5, PURA, HECTD3, ACADM, RAB5B, TPP1, WASF2, UFL1, EFHD2, AGR2, UMPS, ACE, STT3A, SEC23A, SEC61A1, HSPA1A, RAB10, AKR7A3, TMPRSS15, CGN, MCU, RPL31, RPN2, ARHGAP1, PDLIM5, VDAC2, IQGAP2, HIBCH, HIGD1A, BCAP31, GNB1, S100A8, SHMT2, PPIA, ARF1, PSMB3, MUC2, ISOC1, SLC25A15, DHRS4, ITGA6, DDX3X, GSTM3, NAPRT, COTL1, HSD17B12, PTBP1, RAB6A, PPA2, EEF1B2, CD74, UQCRC1, NDRG1, NDUFA11, NPEPPS, NDUFB5, DDX39A, LGALS4, SFXN3, PSMC2, NDUFA2, ERP29, GZMA, SNX1, NDUFS4, RAB1B, EIF3E, SEC11A, LACTB, CLTA, TJP2, COL1A2, VIL1, PYCARD, GATM, MAOA, RPL32, MOGAT2, ENTPD5, EEF1D, DDX17, NDUFA10, LAP3, FTH1, PICALM, AKR7A2, PCCB, RPS11, PKM, VDAC3, SH3BGRL, HLA-A, MYH9, ESPN, SET, HSPB1, PSMC1, COL6A2, PBDC1, TAP1, REEP6, STIP1, RBP2, RPL35, ACO2, HSP90AA1, MYL6, DDAH1, PCYT2, AHNAK, ARF6, PPP2CA, XRCC6, ACAD11, RPS25, CIB1, SLC25A1, ITLN1, ADH5, RPL23, GMFB, UQCRQ, VASP, SLC2A2, GNPDA1, MYO6, CAMK2D, HLA-C, RHOG, SSR4, FLNB, NACA, PYGB, GSTK1, CBR1, CTSH, PSMA7, TIMM50, SRSF7, EHHADH, COA3, PECR, AADAC, LAD1, PGK1, GMPR2, ACSF3, ABHD11, EIF3B, CD2AP, SUCLG2, SLC25A3, PPCS, SLC25A11, RPS24, ACTB, PDHA1, CYP2C9, TMED9, AGMAT, COPB2, ACTR1A, TPM3, EPS8L3, RPS9, STX3, SERBP1, RPS14, PSMD2, EIF2S3, CPT1A, EIF6, RPS6, ACOT13, RTN4, RPS20, PRKACA, GLB1, PRKAR1A, UGT2B7, NT5C3A, RPL27A, CCT3, PDXDC1, DNAJA1, KIF5B, CYB5R3, CAB39, ACADVL, HGD, GK, CYC1, ENO1, ACP2, SH3BGRL3, NQO1, EEF1G, AK3, RALB, ADH4, HEBP1, SEC24A, PDLIM2, HSPD1, GGCT, NDUFS3, PCMT1, IVD, ABAT, CDH17, S100A6, CAT, CNPY2, OTUB1, TMEM33, CPT2, SBDS, ACBD5, ADD3, SULT1B1, PTMA, HPGD, STAT1, FAM114A1, MEP1B, SEC24C, HSPA8, SNX12, AIMP1, ANXA11, AP1S1, RPS5, TALDO1, DERA, PPA1, GRHPR, YWHAQ, RAP1A, RPS17, DPP3, RPL29, BDH2, CORO2A, ASAH1, CAP1, GPA33, NDUFB3, CHP1, NAMPT, MAOB, PSMD7, ANO10, GSR, MPP1, ATP2A2, IMMT, COX6B1, RHOA, RPL6, PAK1, NDUFS2, MGST3, RPL21, NDRG3, DNAJC3, HMOX2, PIGR, RPL10A, SURF4, NUCLEOLIN, PDCD6IP, HSPA9, VNN1, CTSD, RPS18, RAB7A, PGD, MUC13, LAMP2, MRPL12, ETFB, SLC67A1, MPC2, ACSL5, COASY, SYNJ2BP, SUCLG1, FH, SPTAN1, HLA-DRB1, SEC61B, GPD1L, GMDS, TM9SF3, PSMA1, EPHX1, VPS4B, RMDN3, AGPAT2, RPS3A, RPS4X, CEACAM1, PKP2, PSMB5, SCO1, UGT2A3, SH3BGRL2, TTC38, TPT1, TUFM, HYOU1, COPE, UQCRC2, SLC25A24, PTGES3, SOD2, RPN1, S100A11, RPS7, PEBP1, RPL10, CAPZB, ATP6V1A, DHRS11, SUCLA2, CAND1, OCIAD1, PA2G4, STOML2, COX6C, S100A14, FABP1, MLEC, RPL35A, VCP, ST14, SLIRP, LMNA, PSMA3, NDUFA8, PAFAH1B1, MDH2, CCT5, S100A16, ABHD14B, PRRC1, ATP6V1B2, CISD1, CTNNA1, SUMF2, ACADS, ARPC3, PKLR, DDX1, RAB1A, PEPD, MYH14, GANAB, PSMA2, SEC13, LMAN1, HADHA, SAR1B, TCP1, RPS16, SLC46A1, EPB41L3, MVP, MTDH, CDC50A, COX7A2L, HSP90B1, ATP1A1, ARPC1A, ASS1, CERS2, LMO7, CASP7, SERPINH1, TREH, RPS12, SLC25A5, RAB11A, EZR, RTCB, KGD4, OAT, HNRNPC, COPA, VPS36, CLTB, AGR3, LUZP1, FOLH1, MTTP, SSBP1, ACTN4, FAU, CISD2, NDUFA12, FTL, RPS8, PPP1CC, EEF2, LDHA, PSMB10, RPL7A, YWHAZ, LTA4H, ERAP1, GBP1, DGAT1, TOM1, HSP90AB1, HNRNPL, CYP2S1, RPL13, ALDH9A1, AKR1A1, CYP27A1, IDE, ARL1, GNG12, HNRNPA2B1, PFKFB2, FBP1, PLIN3, GSK3A, EHD1, ARPC2, CTNNB1, NDUFB7, ATP1B1, RMDN1, LGALS3, B2M, PDLIM1, SNX2, ACOX1, ARF5, RPLP2, ANP32A, LETM1, ACY1, APEH, RAP1B, GLUL, RPL13A, ABCG2, EPHX2, HDHD3, HSD17B4, MDH1, GAPDH, GLRX3, AZGP1, ETHE1, RPL24, SLC3A2, CALR, ARFIP1, AKR1B10, ALDOA, CAPN1, QNG1, FABP2, TMED2, ACTR2, RPL7, TPM4, SOD1, NDUFA13, DDRGK1, GPT, VPS35, GNB2, ACAT1, RPSA, YWHAB, SHMT1, PSMD9, HNRNPD, FDPS, MYO1D, CCT8, SRC, HSD17B11, SDHB, NCLN, GHITM, ANXA13, SERPINB1, S100A10, CS, PPP1CA, CORO1A, HSD17B2, APOA4, TOLLIP, ARPC5, NDUFB4, HMOX1, TMED4, TAGLN2, MRPL1, NNT, CFL1, YWHAE, TUBB2A, FAM3B, ALAD, STK24, S100A7, RAC1, ENPEP, TMX2, LCT, SLC25A20, RPL23A, RPS28, PPP1R7, PPP2R2A, GNA11, NDUFS7, COL6A1, EIF5A, APOA1, TAGLN, PSMD3, DYNC1I2, EEF1A1, SEC31A, UQCRB, SCIN, RPL14, ADH6, ALDOC, PRDX6, ECI1, LASP1, EIF4A2, NDUFB9, IDH2, CNDP2, RPL36, RAB25, TGFBI, P4HB, ACO1, SLC28A2, PSMA5, ME2, HLA-B, CHMP4B, COX5B, PCK2, HSD17B10, PSMC4, SLC25A4, COPZ1, CAPZA1, ECH1, SDHA, AIMP2, DPEP1, LGALS3BP, RAB21, MISP3, UQCR10, CSTB, CLIC1, CDHR2, CCT6A, EPS8, OLA1, HNRNPA1, VAPA, HDLBP, GFM1, EPS8L2, CDC42, SI, CDHR5, ALDH1A1, LRRC59, PPP1CB, UGDH, PDCD10, PSME1, MEP1A, RRBP1, GNAS, GSTO1, TJP3, CYP4F2, FLII, DHRS1, RAN, RBMX, PGRMC1, DBI, ACP1, PSMD11, LPCAT3, RB1CC1, TMT1B, ACTG1, PSMB1, PSME2, PARK7, XPNPEP2, GOT2, SEC24D, PCK1, GDA, PRDX2, ANKS4B, RPS3, NPC2, DDC, SFXN1, EPPK1, NDUFS1, ALPI, ACOT11, BPHL, PACSIN2, PSMD13, PCBP2, SSR1, RBM47, TPI1, PAK2, HACD3, TMOD3, CAPN2, PLGRKT, ASL, RPL3, TMPO, TKT, PSMB9, LONP1, SHPK, RPL12, SMPD3, PLD3, SERPINB6, UBE2V1, PSMB6, CAPZA2, TXNDC17, GALE, FIS1, PCYOX1, PHB2, RAB5C, PCBP1, DNAJC11, ARL8B, PPIB, CALD1, CALM1, GALK1, COX7A2, AFG3L2, PRDX5, RPL26, OXSR1, RPL27, ABCD1, VCL, PGAM1, OCIAD2, ALDH16A1, TYMP, ACADSB, HSPE1, CST3, STXBP2, CLCA1, CTSZ, LYZ, DNPEP, TPD52, APOB, IYD, DNAJA2, PGLS, RPS26, DECR1, HNRNPA3, ACTR3, HIBADH, RPS19, MAP7, ABCB1, NCCRP1, DSC2, AHCYL2, ECHS1, MYO1C, BLVRB, SELENBP1, MAT2A, GLO1, GLS, NDUFV1, PRDX1, ECI2, ACSL1, CAPNS1, CLIC5, IQGAP1, FAR1, PGRMC2, NDUFB6, SCFD1, MYO15B, PLBD1, COMTD1, PLEC, COX4I1, MISP, DLD, RPS15A, PSMA6, HNMT, HEXB, AHCYL1, GDI2, CHCHD3, CANX, CYP3A4, LAMP1, TRIM25, PABPC1, ATP13A1, DYNC1H1, NIPSNAP1, NHERF1, GPD1, TUBA1C, PDZK1, RPL8, NPM1, YWHAG, RNH1, RAB2A, WDR1, RER1, S100A9, NDUFA9, POF1B, DLAT, RPL38, ACAA1, PGM1, AK2, TMED10, CASP3, REEP5, ALDH18A1, HKDC1, AP2B1, PLS1, SEC14L2, RPL18A, CYP1A1, PLCB3, BDH1, CSRP1, NDUFS6

Column: pbio.3002942.s013.xlsx-Fig_4B-Unnamed_0
Genes (329): NDUFA9, NDUFS8, HIGD1A, NDUFV2, SLIRP, RPS11, SLC25A5, SLC25A1, RPL7, CELA2A, SERPINA12, ALDH6A1, TRAP1, HIBCH, RPS5, RPS15A, RPL32, CELA3A, H2BC12L, NDUFV1, RPS25, H4C1, RPL11, TUFM, RPL35, COL6A1, LGALS7, NDUFS7, SLC3A2, RPL21, ATP5PD, RPL23A, TGFBI, AGMAT, HADHA, RPL17, RPS6, RPL19, ECM1, CSTA, SERPINA1, ACOT1, RPLP2, RPL3, RPL34, SUCLG2, S100A10, ATP5F1D, GSR, RPS21, COL1A1, GRPEL1, SHMT2, SDHA, H1-4, SLC25A15, RPL24, RPL38, MRPS16, GFM1, GPD2, UQCRFS1, RPL26, PCCB, FDX1, ACADVL, HPX, ACADS, CTSV, CTSS, RPL18A, RPS7, SERPINH1, HMGCL, TMPRSS15, COX5B, MRPL1, FGB, HMGCS2, SERPINB5, MEP1B, RPS24, ACADM, SERPINA3, IVD, REG3A, ATP5IF1, H1-5, HADHB, COX4I1, SLC25A4, HSPA9, S100P, SDHB, SLC25A18, RPL13A, SLC25A20, FGA, NDUFS6, CLPP, SERPINB8, ATP5F1E, ME2, RPS27A, S100A8, S100A14, ALDH5A1, IDH3G, CST3, ABAT, HSPE1, SLC2A2, CS, OAT, CPOX, ETFDH, ECI2, RPL29, H2AZ2, SLC25A10, RPL12, CYP27A1, SLC6A19, RPS6KA1, COL6A2, MRPS23, RPS3, RPS9, RPL7A, NDUFS2, RPL27A, RPL10, MRPS17, SLC25A3, RPL14, MDH2, SCO1, PPA2, ECHS1, LGALS3, H1-0, HSPD1, RPS19, MUC2, CTSC, RPS10, RPS3A, ALDH2, S100A6, ANXA5, NDUFS3, RPL6, LGALS4, REG4, ST14, SSBP1, ANXA13, OPA1, RPS18, ATP5F1C, SLC28A2, RPL5, COQ9, KGD4, BDH1, NDUFB5, RPL13, ATP5MF, UQCRH, SUCLA2, RPS4X, DLAT, MUCL1, PRDX3, ATP5PB, S100A2, RPS26, RPS8, ETFA, RPL18, RPL15, CTSA, RPL23, DLST, AK2, RPL10A, RPS28, NNT, SLC46A1, MACROH2A1, RPL36, RPSA, DBT, NDUFS1, RPL28, SQOR, OTC, TGM1, CTSH, IDH3A, MCCC2, RPL4, ECH1, ANXA11, RPL22, IDH2, ANXA1, SERPINB6, LETM1, LACTB, GATM, CKMT1A, RPL9, ACO2, HADH, MMUT, LMAN1, ITLN1, SLC25A11, COA3, NDUFA10, CLYBL, RPS17, STOML2, ATP5F1A, CST4, S100A11, SERPINB1, IDH3B, ATP5ME, RPS2, RPL35A, ACAT1, PC, PCK2, SLC2A5, UQCRC1, ACSF2, ATP5PF, SOD2, MRPL12, SLC27A4, H2BC1, ATP5PO, ACSF3, GOT2, A2ML1, ANXA4, MRPS7, RPL8, COL6A3, RPS12, RPS16, MCU, P4HA3, LRPPRC, MEP1A, ECI1, ATP5MG, SLC25A13, ANXA7, SLC5A1, OGDH, PRODH, ETHE1, PDHB, SERPINB13, SERPINB3, S100A16, CPT2, PDHA1, RPS13, ANXA2, S100A9, GLS, GLUD1, RPL31, AIFM1, GPX4, MUC13, SERPINB4, COX7A2L, CST6, RPS20, SLC25A24, COX5A, ACAA2, COX7A2, DLD, SLC67A1, PRDX5, SUCLG1, FH, COL1A2, NDUFS4, AK3, TGM2, VWA5A, RPL30, A2M, CSTB, NHERF1, MRPL49, C1QBP, TGM3, TNC, CTSD, ATP5F1B, UQCRC2, HIBADH, CPS1, CYC1, H3-3A, CTSZ, RPLP0, CTSB, DIABLO, SLC13A2, TFAM, RPS14, DECR1, SERPINB12, ANXA8, FGG, H1-2, LONP1, S100A7, ACADSB, RPL27
